Paper: PMC7747646
Gene lists read by software from the paper's tables and supplementary files (Rummagene). Names were converted to human gene symbols, whatever the organism studied; row order is not kept.

Column: 41598_2020_Article_79028.nxml--Gene_symbol
Caption: Table **6**  The genes are selected by the LogSum + L2 penalized logistic regression model for different datasetsEPCAMSRSF11EPHB3CD79BYES1EGFRKRT18STK11PRKD1PRKDCPTPN11NUMA1CCDC74ADPP8FEZ2TUBB1DMDCDC20BC4ORF33SMC3HIST1H2BLLMNA
Genes (21): CCDC74A, CD79B, CDC20B, DMD, DPP8, EGFR, EPCAM, EPHB3, FEZ2, H2BC13, KRT18, LMNA, NUMA1, PRKD1, PRKDC, PTPN11, SMC3, SRSF11, STK11, TUBB1, YES1
